Paper: PMC12577996
Source: Rummagene, which extracts columns of genes from supplementary tables. Genes are given as human symbols even where the study used another organism, and not in the table's order.

Column: hc9-9-e0826-s002.docx-0-Variables; hc9-9-e0826-s003.docx-0-Variables
Genes (11): BTLA CD274 CD276 CTLA4 HAVCR2 LAG3 NRP1 PDCD1 SIGLEC10 TIGIT VSIR

Column: hc9-9-e0826-s006.xlsx-Table_S2-ID
Genes (46): ACTA2 ALB APOB APOC3 C1QB C1QC CD14 CD177 CD1A CD1C CD3D CD3E CD3G CD68 CD86 COL1A2 COL3A1 CSF1R CSF3R CYP2E1 DCN DNASE1L3 EPCAM FLT1 FLT3 GNG11 GZMK IL7R JCHAIN KCNG2 KRT18 KRT7 KRT8 LAMP3 LIFR LIME1 MAFB MZB1 NCF1 PECAM1 SIK1 SLPI SORL1 SOX9 TAGLN TTR
